Source: Rummagene, which extracts columns of genes from supplementary tables. Genes are given as human symbols even where the study used another organism, and not in the table's order.

Genes (7): SLC7A11 FTH1 GAPDH SLC40A1 TFRC HMOX1 PTGS2
Column: mmc1.docx-0-Genes_human
Caption: Multimedia component 1

Genes (5): SLC7A11 PTGS2 HMOX1 RPE65 RLBP1
Column: mmc1.docx-1-Antibodies
Caption: Multimedia component 1

Genes (5): SLC7A11 SLC40A1 TFRC TJP1 HMOX1
Column: mmc1.docx-2-Antibodies
Caption: Multimedia component 1

Paper: PMC8099560
